Paper: PMC10106413
Gene lists read by software from the paper's tables and supplementary files (Rummagene). Names were converted to human gene symbols, whatever the organism studied; row order is not kept.

Column: v1.xml-Table_1-Unnamed_10
Genes (8): GLI2 CBFB WRN FANCA EPHA5 TP53 GLI1 APC
